Paper: PMC11011455
Gene lists read by software from the paper's tables and supplementary files (Rummagene). Names were converted to human gene symbols, whatever the organism studied; row order is not kept.

Column: ijms-25-03912.nxml-Table_3-Gene
Genes (38): ABCB4, AMOT, ASTL, BAD, BEX2, COL5A3, EED, FAM53B, FAS, FOS, GCM1, GPX3, HMGB2, ID1, IFNGR2, IGFBP7, IL1RAP, KRT7, LRP4, MAP1LC3A, MGST1, MUC1, MX2, NANOG, OTX1, OVOL1, RASSF2, RGS4, RICTOR, RSPO3, SLC25A27, SORBS3, SOX6, TENT5A, TGFBR2, TUNAR, WNT2, WNT3A
